Source: Rummagene, which extracts columns of genes from supplementary tables. Genes are given as human symbols even where the study used another organism, and not in the table's order.

Genes (7): IPO8 RPL30 SDHA RPN1 PUM1 NONO UBC
Column: fgene-10-00097.nxml--1
Caption: each examined cancer type. The results for the top 5 genes are presented in **Table 2**  Top 5 traditionally used reference genes with the highest expression scores in 12 cancer typesGeneRPS18RPL13APSMC4IPO8UBCRPS17PUM1YWHAZRPN1

Genes (8): RPL30 YWHAZ PSMC4 PUM1 GUSB IPO8 HSP90AB1 ACTB
Column: fgene-10-00097.nxml--3

Genes (9): UBC GAPDH PUM1 PSMC4 IPO8 HSP90AB1 ACTB PGK1 RPN1
Column: fgene-10-00097.nxml--5

Genes (8): TUBB RPLP0 ALAS1 RPL30 PUM1 RPN1 ACTB YWHAZ
Column: fgene-10-00097.nxml--Unnamed_7

Genes (9): IPO8 RPS17 YWHAZ RPN1 PUM1 PSMC4 UBC RPL13A RPS18
Column: fgene-10-00097.nxml--Unnamed_9

Genes (32): RPL30 IPO8 PPIH UBC PUM1 TFRC B2M TUBB HSP90AB1 HMBS ALAS1 PPIA RPS18 TBP CDKN1A RPS17 NONO YWHAZ PGK1 RPN1 RPLP0 RPL13A POP4 GUSB HPRT1 PSMC4 G6PD ACTB LDHA GAPDH HBB SDHA
Column: Table_1.XLSX-Summary-Supplementary_file_1_Scores_and_other_features_for_32_traditionally_used_reference_genes_in_12_cancer_types; Table_1.XLSX-Summary-Unnamed_3; Table_1.XLSX-Summary-Unnamed_6; Table_1.XLSX-Summary-Unnamed_9; Table_1.XLSX-Summary-Unnamed_12; and 20 more
Caption: results for the top 5 genes are presented in Table 2 and full data—in **Supplementary Table 1**  Click here for additional data file

Genes (12): SDHA ALAS1 IPO8 RPS17 RPLP0 TBP B2M RPL30 PUM1 RPS18 RPL13A UBC
Column: Table_1.XLSX-BRCA_Corr-Unnamed_1
Caption: results for the top 5 genes are presented in Table 2 and full data—in **Supplementary Table 1**  Click here for additional data file

Genes (9): RPS17 UBC GUSB ACTB PUM1 RPN1 RPL13A IPO8 TBP
Column: Table_1.XLSX-LUAD_Corr-Unnamed_1
Caption: results for the top 5 genes are presented in Table 2 and full data—in **Supplementary Table 1**  Click here for additional data file

Genes (6): GUSB PUM1 RPL13A UBC ACTB IPO8
Column: Table_1.XLSX-LUSC_Corr-Unnamed_1
Caption: results for the top 5 genes are presented in Table 2 and full data—in **Supplementary Table 1**  Click here for additional data file

Genes (10): YWHAZ NONO TBP RPN1 PUM1 SDHA POP4 TFRC PSMC4 HSP90AB1
Column: Table_1.XLSX-KIRC_Corr-Unnamed_1
Caption: results for the top 5 genes are presented in Table 2 and full data—in **Supplementary Table 1**  Click here for additional data file

Genes (12): PUM1 RPN1 HSP90AB1 YWHAZ SDHA UBC PGK1 TBP NONO IPO8 PSMC4 ALAS1
Column: Table_1.XLSX-KIRP_Corr-Unnamed_1
Caption: results for the top 5 genes are presented in Table 2 and full data—in **Supplementary Table 1**  Click here for additional data file

Genes (16): HSP90AB1 IPO8 G6PD TBP PGK1 POP4 TUBB RPN1 ALAS1 PSMC4 GAPDH B2M PUM1 SDHA UBC YWHAZ
Column: Table_1.XLSX-PRAD_Corr-Unnamed_1
Caption: results for the top 5 genes are presented in Table 2 and full data—in **Supplementary Table 1**  Click here for additional data file

Genes (11): TBP ACTB GUSB UBC IPO8 PSMC4 RPL13A RPN1 POP4 YWHAZ PUM1
Column: Table_1.XLSX-COAD_Corr-Unnamed_1
Caption: results for the top 5 genes are presented in Table 2 and full data—in **Supplementary Table 1**  Click here for additional data file

Genes (16): RPS17 PUM1 CDKN1A YWHAZ PSMC4 RPL30 PPIA IPO8 UBC ACTB NONO SDHA GUSB POP4 HSP90AB1 GAPDH
Column: Table_1.XLSX-HNSC_Corr-Unnamed_1
Caption: results for the top 5 genes are presented in Table 2 and full data—in **Supplementary Table 1**  Click here for additional data file

Genes (9): PGK1 RPS17 RPN1 RPL13A ACTB NONO UBC PUM1 GUSB
Column: Table_1.XLSX-LIHC_Corr-Unnamed_1
Caption: results for the top 5 genes are presented in Table 2 and full data—in **Supplementary Table 1**  Click here for additional data file

Genes (16): RPL30 RPS17 TBP POP4 RPL13A IPO8 ALAS1 PGK1 UBC RPLP0 LDHA PUM1 NONO GAPDH RPN1 SDHA
Column: Table_1.XLSX-STAD_Corr-Unnamed_1
Caption: results for the top 5 genes are presented in Table 2 and full data—in **Supplementary Table 1**  Click here for additional data file

Genes (23): RPL30 UBC LDHA PUM1 POP4 IPO8 GUSB SDHA RPS17 PPIA TUBB RPS18 PSMC4 G6PD ACTB HPRT1 RPN1 ALAS1 NONO YWHAZ PGK1 HSP90AB1 TBP
Column: Table_1.XLSX-THCA_Corr-Unnamed_1
Caption: results for the top 5 genes are presented in Table 2 and full data—in **Supplementary Table 1**  Click here for additional data file

Genes (10): RPL30 RPS18 PUM1 YWHAZ RPLP0 B2M RPL13A SDHA HSP90AB1 RPS17
Column: Table_1.XLSX-BLCA_Corr-Unnamed_1
Caption: results for the top 5 genes are presented in Table 2 and full data—in **Supplementary Table 1**  Click here for additional data file

Paper: PMC6406071
